Paper: PMC10245467 (part 3 of 4)
Source: Rummagene, which extracts columns of genes from supplementary tables. Genes are given as human symbols even where the study used another organism, and not in the table's order.

Column: mmc3.pdf-142-UBLCP1
Genes (51): AAR2 ABLIM3 AGBL2 C1QTNF12 C2CD2 CASP3 CDKN3 DERL2 DNM2 DUSP12 ENOX2 ENTR1 EXOC2 FATE1 FLT4 JMY KRT27 KTI12 LDOC1 LKAAEAR1 NCOR2 NFKBIZ NIPA2 NOMO3 NPAS2 OGA PFKFB2 PHB2 PPAT PPFIBP2 PPP1R26 PROC PSPN RAB27B RFX5 SC5D SCRIB SEC13 SLC23A3 SLC44A3 SNRPA1 SSH1 STARD10 STARD8 STK38L TIMM50 TIPIN TRIM72 TYMP UGT2B4 ZNF70

Column: mmc3.pdf-143-NSD3
Genes (51): ABCC3 ACTG2 ASB12 ASPM B4GALNT1 BARD1 CCDC51 CENPQ CSNK1G1 CYTL1 DDX1 DDX6 FAM186B FASTK FCER1G FEN1 FOXN3 GCSAM GLYR1 HSFX1 KLK5 LAMB2 MAPK1 MAPRE1 MRPS7 NAB1 NADK OR5P3 OR9Q1 ORC1 PAOX PEX14 PITPNM2 PPCDC PPP2R3A PRDX3 PTPN22 RRS1 SEPHS2 SFSWAP SHROOM2 SLC12A6 SLC17A3 SMIM30 TCP11X2 TFDP2 TMED10 TMEM106B TMEM145 TRIM22 ZSCAN32

Column: mmc3.pdf-144-RBBP5
Genes (51): ALG13 ANKRD54 ATAT1 AZU1 BNC1 CCRL2 CD3G CDH23 COQ8A DCUN1D1 DGKD DMAC1 DNAJC14 DRD5 DZIP3 EEF1A2 EIF4EBP2 EPCAM ERLIN1 ETNK1 FADS2 FMNL1 FUBP1 GBA3 GCFC2 ICE2 IP6K3 KATNAL1 KLF13 KRT77 KRTAP9-6 LBR LNP1 MOSMO OR4D5 PACC1 PDAP1 PDE4D PINK1 PRIM1 PRPF40B RPL13A SACK1C SNRPB SPEN TMEM109 TMEM39A TMEM44 WDR53 ZDHHC3 ZNF197

Column: mmc3.pdf-145-CLDN15
Genes (51): ABHD8 ANKRD34C AP4M1 ARHGAP11A BCL2L2 BPIFB6 C1S C4B CALCR CASTOR1 CD1E CDK6 CFB CHLSN CSE1L DEFB134 DENND6B DGLUCY DNAJC5 DUSP16 EIF5AL1 ELOB FAM91A1 FBXW5 FHAD1 GATA6 GDA GFRA2 HTRA1 LARP4 LHPP OR8B2 OTOA PACSIN1 PHETA2 PLEKHG5 PRG2 PRXL2C RIN2 RIOK3 SERPINE1 SHLD2 TATDN1 TBC1D1 TMEM187 TNFRSF21 UNC13B ZC2HC1A ZMAT2 ZNF17 ZNF274

Column: mmc3.pdf-146-CDCA2
Genes (51): ABHD5 APBB1 B3GNT4 BICC1 C3AR1 CC2D1A CCDC85B CFAP141 CHST13 CLN8 CNPY3 COX7A1 DNLZ DQX1 EEF1D FDFT1 FLVCR2 GNAQ HELB HOXB13 HOXD8 ITIH4 KCNT1 KRTAP5-4 LINGO3 MAN2A2 MRPL11 MTO1 NEXMIF OR10H3 PIGF PIP4K2B POU4F2 PPM1D PSMD9 RGS20 SLC25A14 SPON2 SRY TMEM170A TRIM51 TUBD1 TWIST1 UBE2G2 VEGFD VWA5B1 WDFY2 ZNF180 ZNF202 ZNF783 ZNF799

Column: mmc3.pdf-147-PDZD8
Genes (51): ABHD12 ACBD3 ADAM17 AFM APC2 ATP13A5 BICD2 CAMKK2 CCN3 CCR2 CELA3A CENPVL3 COMMD8 CYLD DDX11 DYNLT2B EARS2 EXOSC1 FGF12 FXYD6 ITPR3 IYD MAP4K5 MCCD1 MTCH2 NLN NPHP1 NUDT2 OR2A2 OR51L1 PDK3 PSG1 RBMX2 RUNX1T1 SLC66A3 STK40 SYTL1 TACSTD2 TAP1 TAX1BP1 TCAF1 TMEM132E TRMT61B VAV2 VSTM2L VSTM5 WDR91 WIPF3 YWHAG ZBTB16 ZMYND19

Column: mmc3.pdf-148-TOR1B
Genes (51): AGAP1 AKAP17A ALDH4A1 ATF6 ATP8B1 CBR4 CNOT10 CNOT3 E2F5 EDA EIF1AY ELL ELMO2 ERLIN2 FYCO1 H2AC15 INHA JAK1 JMJD8 KHDC1 KIF6 KLHL21 KRTAP6-2 MT2A OR9I1 PARVG PBX3 PCP2 POLR2A PRKCE PRMT7 PSMB4 QARS1 RRP36 SHCBP1L SLC35F5 SLC43A3 SNRNP200 SNUPN TENM2 THRB TIGD2 TMEM140 TMX4 TNPO3 UBE2U VN1R4 WDSUB1 ZBED8L ZC2HC1B ZNF124

Column: mmc3.pdf-149-PLXNB2
Genes (51): ADGRF4 ALS2 ARL8A BARX1 BSND CLDN7 CORO1C CRYBB3 CTSB DEDD2 EPB41L3 FBXL16 FBXO21 FHL1 GBP7 GP2 HSPE1 IFT70A IGSF9B LSM4 MAGEB5 MXD1 NAP1L1 NDUFS3 NUFIP2 OR2T3 OSMR PGLYRP1 PXMP2 RAP2A REG3A RRAD SETD5 SLC25A10 SMC1A SPINT2 STK10 SUV39H1 TM7SF2 TMEM14B TMEM210 TMEM239 TMOD1 TPH2 UBAC1 UBE2A UBE2S ZFYVE9 ZMPSTE24 ZNF165 ZNF512B

Column: mmc3.pdf-150-MED14OS
Genes (51): ALDOC BANF2 BCL2L14 C22orf42 CDHR3 CERS6 CIDEA CLEC4G CNIH3 CPE CSNK2B CYB5D2 DHX30 DIO3 DIPK1B DRP2 EMC8 FCER2 FOSL2 FUT9 HCLS1 IL12B KCNB1 LAP3 LONP1 LRRC23 MINDY4 MYOZ2 NACC2 NGDN OR10A7 PBLD POLD1 RPL5 SAP30BP SH3GL1 SLC26A1 SLC35B1 SPX STK39 THRSP TMC6 TOPBP1 TSC22D3 TSLIG2 TSPAN33 TVP23B YTHDF1 ZFHX2 ZFP42 ZNF684

Column: mmc3.pdf-151-NXPH3
Genes (51): ADAMTSL4 ALB ANGPTL7 CADM4 CAPN12 CBX8 CTU1 DCAF1 DNAH17 DNASE1L2 ENPP7 GABRB1 H2AC4 H2AZ2 H3C6 HNRNPLL IBA57 INTS10 KAZALD1 KRTAP19-7 LAPTM5 LYZ MAN2B1 MARS1 MRPL55 NOP56 OLIG1 OR1B1 OXSR1 PHF10 PPP4R3A PPWD1 PRPSAP2 PSMD2 PTGES3 RALY RBM7 RBX1 RESP18 RPL37 SH3RF1 SOX5 STAT1 TDRD15 TEX2 TSC22D2 TSPYL2 UBL5 VSTM1 XPOT ZNF692

Column: mmc3.pdf-152-OR52A5
Genes (51): AGK ATXN2 BAG2 BOK CCDC24 CHMP1A CIAO2A CISD2 CKS1B CLASP2 CMC2 CREB3 CYP4B1 EXOC6B FAM120A FIBP H2BC26 H2BK1 H4C3 HLA-DQA1 IFRD1 LMTK3 MBD1 MPC1L NR3C2 POLR1H PPA1 PPP1R27 PTPRD RAB3GAP1 RAPGEF6 RDH10 REG1A RXYLT1 S100A9 SERPINF1 SPATA9 STX6 SUDS3 TANK TBCB TEAD3 THY1 TJAP1 TMA16 TRIM38 UFM1 ZAR1L ZDHHC6 ZNF429 ZNF574

Column: mmc3.pdf-153-ADI1
Genes (51): ABCC6 ACACA ADAMTS4 ARAF ARRDC2 CCBE1 CCDC28A CCNH CIAPIN1 CIMAP1B CTSO DDIT4 FGB GEMIN7 GGA1 GNG10 HDAC10 HSPA1B IRF5 JDP2 KSR2 LRRC37B MAGOH MOAP1 MYD88 NCAM2 OR10A5 PAGR1 PASK PFKFB1 PHKA2 RRP8 RS1 RWDD3 SAP25 SCN4B SERPINH1 SHOX2 SLC46A1 SNRNP25 TAF13 TEX44 TMEM11 TMSB4X TNIP1 TRAPPC4 TSPAN3 USH1G ZNF317 ZNF687 ZSWIM6

Column: mmc3.pdf-154-RHOF
Genes (51): ACSL1 ADCY6 ALOX15 ARMC10 ATP9A BMP6 C8A C9orf50 CADPS CHST7 CMKLR2 CNP CPT1B DAXX DBT EIF3A ELAC2 ELF2 FLII FOLR2 GPR149 GTSE1 HMCES IRAK2 ITPRIPL1 KLHL2 LAMB3 LELP1 LRRC40 MGRN1 MYL2 OGG1 OPTN OR2A14 PARP3 PGK1 POGK PSTPIP2 RBIS RET RGPD2 SELENON SELENOP SLAIN2 SLC36A4 SLC45A1 SULT1A4 TTC32 VPS28 WDR33 ZNRF2

Column: mmc3.pdf-155-GOLGA6L9
Genes (51): ACAA1 ADRA1B ANXA11 APBB2 ARTN BLCAP C16orf86 C6orf120 CCDC112 CCNK CD6 CDCA7L CHST15 CX3CL1 DYNLL1 EML3 ERVV-2 ESR1 FKBP15 FKBP7 HYCC1 INPP5J INTU KLHL20 KRTAP5-3 KRTAP9-3 LCE2C METTL2B MON1B MRFAP1L1 MSX1 MXRA5 NAALADL2 NFASC NR1H2 OR52N4 OTX1 PEX13 PHAF1 PHKG2 PLPP3 SAGE1 SDE2 SFPQ TESK1 TMEM106A ZFAND3 ZFP37 ZIC1 ZNF304 ZYX

Column: mmc3.pdf-156-MYBPC1
Genes (51): BAG5 BMS1 BRIP1 C11orf24 CIBAR1 CSTPP1 CYFIP1 DBR1 DENND4C ENTPD4 ERP27 FAM20A FAM90A26 FAS GTF2B LATS1 MCM3AP MYH11 MYL6 MYOD1 NCKAP1L NDUFS4 NGEF NIPA1 NR2C2AP NUBP1 OAZ2 OR51B6 OR51T1 PATJ PDE6D PPDPF RALGDS RIC8A SDHD SMIM34 SND1 TICAM1 TMEM135 TOMM6 TSC22D1 UBAP2 UBE3C UNG USP50 UTP18 XBP1 XKRX ZFC3H1 ZNF746 ZNF875

Column: mmc3.pdf-157-H2BC17
Genes (50): AJAP1 AK2 ATP5MC2 CBY3 CHRDL1 CNN1 COX20 ECH1 GLYATL3 GPR68 HEATR5A HEY1 ICE1 IL19 IL9 JADE3 LAMTOR4 LEFTY2 LSM10 MAT2B METTL1 MGAM NDUFA9 NELFB NFKBIL1 OR5AS1 ORM2 PALS1 PEX3 PIGBOS1 PRDX6 RARS1 SIRT5 SLC29A3 SLCO1B3 SMTNL2 SPATA31D4 TBC1D12 TPM3 TRIM46 TRIM64B TUBG2 UCK2 UST WASF1 WDR11 ZNF189 ZNF444 ZNF660 ZRANB2

Column: mmc3.pdf-158-PCGF1
Genes (51): ACO1 ALKBH7 ANKLE2 ASCL2 AZIN2 BHMT C1orf35 C3orf52 CARMIL1 CCT3 CD9 CETN1 CMPK2 COL26A1 CRADD CXCL9 DNAJC11 EPGN EPN1 F8A1 FAM229A GALNT18 GYS2 HOOK2 IGIP KCTD20 KMT2A LTBP3 MACIR MAP7 METTL17 OTX2 PID1 PLS3 PRKAB2 PRKAR1B PSIP1 RRAGA RRM2B SESN3 SHISAL2A SIRAL2 SNAI2 TBCA TM4SF1 TRAPPC2 UMPS XKR8 ZFP82 ZMYND10 ZNF518B

Column: mmc3.pdf-159-NF2
Genes (51): ALG10B APOA2 APOE ASAP1 C1orf116 CCDC188 CFAP206 CMTM5 CSAD DPPA3 DPY19L1 ELK3 ERO1B HERC1 LBHD1 MEGF9 MSRB1 MTUS1 MVB12A MXRA7 NATD1 NCOA1 NELFE NFIL3 NTRK2 OR1J1 P2RX4 P2RY1 P4HA1 PHTF1 PLA2G2D PRPF4 PSMD7 RNF123 RUFY1 SAMD13 SDCBP SIPA1L1 SLC16A1 SLC16A6 SLC37A1 SLC6A4 SYNGR4 TMPRSS9 TOMM20 TRIM24 TRIR TSPAN17 WDR6 WFDC12 ZNF624

Column: mmc3.pdf-160-NACA
Genes (51): ACTL8 ADAMTS2 ALDH1L2 ALDOB ARPC1A ATOH8 BCLAF1 BTN2A2 CACTIN CBX2 CD1D CFLAR CLVS2 CR1 DCAF16 DCAF4L1 DCAF5 DLEC1 FAM161A FBXL20 HADH IDH3G IGSF22 INTS7 MATN1 NBDY NCR1 NTN5 NXPH1 OR4M2 PPME1 PRR15 PSPC1 REEP2 SEPTIN2 SHROOM1 SLC35A2 SNRPB2 SPRY3 SREK1 STAR STRC STX11 THEMIS2 TMEM176A TRAF1 ZCCHC10 ZDHHC20 ZFAND5 ZNF519 ZNF638

Column: mmc3.pdf-161-BIRC6
Genes (51): ALS2CL AMBRA1 ARL6IP4 BCAR3 CACNB3 CARNMT1 CASC3 CBY2 CCP110 CHCHD1 COQ10B CSAG3 CT45A1 DDOST DNMBP EDNRA EIF4A2 EPAS1 ESPNL FAM86B1 FEZ1 GATA5 HIGD1A HMCN1 HOXD1 IFNE INF2 INO80D KPNA5 LIN37 MAPK11 MYO5C NPY1R OR10T2 OXSM PPM1A RAP1GAP2 RESF1 RFX3 RHOD RPS29 SCAND1 SCUBE3 SIGLEC7 SLC46A3 TBC1D24 TET3 TFAP2B TMEM234 ZFAND4 ZNF136

Column: mmc3.pdf-162-ZNF98
Genes (51): AGMAT ARCN1 ATP11A AVPR1A C5 CACNA2D2 CALHM4 CLIC6 CORO1A CWC22 DCK DR1 ELMOD3 H4C15 HAUS8 HEMK1 LIFR LIPF MAPK13 MRE11 MYOZ3 NOL4 OCEL1 OMD PDIK1L PERM1 PPTC7 PRPSAP1 PRSS36 QPCT RHD RNF185 SLC16A14 SLC25A11 SLC39A9 SLC75A1 SRP54 STEAP1 SYNJ1 TAMM41 TBCK TMEM86A TSKU UBAP1L YY1AP1 ZC3H8 ZNF446 ZNF544 ZNF567 ZNF593 ZXDC

Column: mmc3.pdf-163-TXN2
Genes (51): ACSM2A AKR7A2 ANXA2 CCDC186 CDS2 CFAP57 COASY CSRP1 DCAF4 DOLK FAM187B FANCD2OS FGGY GID4 GIGYF2 HAS3 HEBP1 HIP1 HSPB3 ID1 IL20 ILKAP KRT222 MAEA MATR3 NUDT4 PAH PDCD10 PGRMC2 PIGY PLEKHM1 PRLHR PSMC2 PSMD4 PTPN3 RPS21 RUSC1 SACK1G SCAMP1 SLC13A2 SLC6A17 SMARCB1 SNX6 SPRR2G TAS1R2 TBC1D8B TLN2 TMED4 TMEM88 TRAPPC6B ZFPM1

Column: mmc3.pdf-164-CAPZA2
Genes (51): ACADS ADRA2B AGGF1 AKT1 AREG BMPER BORCS7 C21orf140 CCT8L2 CD3D CDC40 CFAP418 CLEC11A COL5A3 DPPA5 EAPP GET4 GUCY1A1 GZMM HOXB2 HOXC11 KCND3 KRTAP24-1 LGI3 LHX6 LRATD2 MCFD2 MPZ MT1HL1 NDUFS1 NOC4L NTAN1 NUDT5 ODAD2 POLR2C POLR3E PPP1R35 PTPRB RASGRF1 SHCBP1 SLC9A7 SNRPD2 SRBD1 STPG2 TARBP2 TBATA VPS29 WDR81 ZNF619 ZNF816 ZYG11B

Column: mmc3.pdf-165-ATP5MK
Genes (51): AANAT ADCY3 AMACR APCS ART3 C18orf32 CAPZA3 CBLN3 CCNG2 CD99L2 CDKAL1 CHSY3 CLIP2 CLPP DDX49 ENSA EPN3 ERCC1 FBLIM1 FNDC10 GAA GPLD1 GPR25 HP ID4 IL36G INVS IRF2BPL KLF7 LRFN1 MYH14 NAA38 NDUFS2 NLRC3 PEAK1 PIGV PSG11 PTPA PUS7L RGS10 RIC1 RIN3 RMDN3 SINHCAF SIRPG SLCO2A1 TALDO1 TBC1D22A TYW5 VCF2 ZCCHC2

Column: mmc3.pdf-166-PNMA6A
Genes (51): ADGRL3 ALDH1A1 ATG13 CCR5 CHCHD7 CKAP2 CPEB4 CTAG2 DEFB107A ECT2L EEIG2 ELMO1 FABP1 FEZF2 GCM2 GSTO2 H1-6 HNRNPC HOMER2 HOXB3 INHBE KCNJ1 LOXL3 MIER2 NCSTN NDE1 NELFCD NTF3 OR51S1 OTULINL PSENEN RAB1A RIPOR1 SAMD15 SECISBP2L SEMA3G SHISA6 SLC22A12 SLC9B1 SPATA31A6 SPDYE5 SPEGNB STXBP1 TM2D1 USP54 ZDHHC1 ZNF215 ZNF280D ZNF565 ZNF843 ZNRF1

Column: mmc3.pdf-167-RD3
Genes (50): A4GALT ACER2 ACTR3 AHR ALKBH3 ARHGEF9 ATF7 ATXN1L ATXN2L B4GALT2 BTN3A1 CALCOCO2 CCDC102A CCNDBP1 CDC14C CETP CPD CSN2 CXCL14 CYB5R5 DFFB FOXD4L1 GBF1 HACD2 IFNL1 KIF4B LSS LURAP1L METTL3 MMRN2 OR8U3 PLEC PPP1R16B PTBP3 PTPN23 RASA3 RERE SLC26A3 SLC9D1 SLK SPATA20 SPOCK2 SS18 SYNGR3 TBC1D32 THSD1 TRIM3 UBALD1 VSIG4 WNT8A

Column: mmc3.pdf-168-KNSTRN
Genes (49): AFMID APOBEC3D BCL2 C4BPA CCL5 CEMP1 CHCHD6 CLCA4 CPHXL DHRS13 DPYD FCN3 FNTB GFM1 GLMP GMCL1 GYPB HAO2 IL6 ILF2 ITGA4 KIF13B KRT28 LINS1 MDGA1 MICA MOB2 MRI1 MRPL16 NET1 NKX2-2 ONECUT2 OR5AL1 OSM PHF21A PSMC3 PTP4A1 RFX1 RPS6KA1 RTN2 SEC24A SIDT1 SLC27A3 TAS2R14 TKT TRAF2 USP16 UTP23 ZNF671

Column: mmc3.pdf-169-ZRSR2
Genes (51): ANKRD40 ARMCX4 BATF3 BBIP1 BUB1 CCL3 CELF4 CEP72 COL14A1 COQ5 CUTC DIS3 DOC2B EFNA1 EHMT1 ERG28 FGFRL1 ISY1 LRRC8E LTC4S MTA3 MUC7 NFIX NOP16 OR2A25 PHF7 PLCB3 PLD6 PON1 PRKX PRL PYGO2 RNF175 RNF187 RNF26 SMYD2 SPOP SPRYD3 STX3 TAF6 TCEA3 TRPV4 UBA1 UBE2B UBXN2A UHRF2 WDFY1 ZBTB8A ZC3H3 ZKSCAN5 ZNF800

Column: mmc3.pdf-170-CC2D2B
Genes (51): AARS2 ADD2 ALPL ANKRD27 AP2A2 ARPC5 C16orf89 CA4 CBLN2 CDK14 DCAF6 DENR DNAAF1 FCN1 FNDC4 GAD2 GADD45G GC GHR GRIK3 GZMB HOXB9 IGFLR1 INCENP KAT8 KLHL42 KTN1 MAGEA10 MAP1LC3B MAPK3 MEA1 NDUFS7 PIANP PPID PRSS23 PSMD10 PTRHD1 RAB32 RAB5A RAET1L RFX2 SEZ6L2 SLC22A31 SLC41A3 SPN SRSF5 TMEM221 TNFAIP1 UBXN6 VPS41 ZNF35

Column: mmc3.pdf-171-F12
Genes (51): ACADM ALYREF AMD1 APOB ATRNL1 BCAM BIVM C11orf97 C1orf54 CASP4 CHD8 CUL7 CYP2E1 DEXI DNAJB13 EPG5 ERCC8 FAM227A FIGLA FZD6 GPR139 HES7 IFT81 MAP4 MSH4 MT1H PDS5B PMF1 PRAMEF6 PRR13 RABGGTA RIMBP2 RNF214 RPL28 SENP3 SIX1 SKAP2 ST3GAL3 SVOP TFAM TFAP2D THAP1 TMEM131L TMEM33 TMEM71 TMTC3 TNFRSF13C TTLL12 UBE2R2 ULBP1 ZDBF2

Column: mmc3.pdf-172-BCKDHB
Genes (51): AK1 ARL10 ATP6V1D CDC34 CENPN CIAO1 COG5 COL3A1 DISC1 EDEM1 FAM25A GALNT8 GJC2 HTR5A IGFL3 KCNG3 KRT7 KRTAP10-7 LANCL1 LRRC73 LZTS1 M1AP MICOS13 MRPL35 MTARC1 OGDH OR10A3 OR4C3 PCDH12 PGBDF PRR20A RNASE6 SDSL SERPING1 SGK2 SGPL1 SLURP1 SMIM12 SOX14 TENT5D THNSL2 TMEM100 TOLLIP TUBG1 WASL WDR54 WIPI1 XRRA1 ZFP3 ZNF766 ZNF91

Column: mmc3.pdf-173-WDR72
Genes (51): AKR1C1 ASPSCR1 BPI CDKL2 CHD2 CPAMD8 CREB3L3 CYP1A1 DNAJB6 DNAJC21 EIF2AK3 EOGT FSIP1 H1-3 HSPD1 KCNA3 KCNK10 KNTC1 KRT19 KRTAP5-10 LHX2 LMO1 LYZL1 MEOX1 MPHOSPH10 NDUFS5 NIPSNAP2 NOS1AP NOX1 NUP133 PET117 PLOD3 PPIG PRKD1 PTPRJ PURA RNASEH2B SASH3 SBK1 SELENOO SH2B2 SPATA32 SSTR2 ST13 TCF21 TIFA TMEM54 TP53INP1 TRO TUT1 ZBED3

Column: mmc3.pdf-174-OR1M1
Genes (51): AXIN1 BANF1 CBLB CD248 CDCA8 CIART COL6A1 COPB2 COPS5 CRP DBNL DCAKD DDT DGKQ DHRS2 EPHA1 EPHA3 FAM114A2 FKBP14 H1-4 HIPK4 HPD IMMT INHBB KCNC3 LIF LY6G6F NADK2 OLFM3 PKP4 PPM1F PTPN9 RAB5C RIF1 RIMKLB SCAF4 SCGB2B2 SECISBP2 SLC26A8 SOX1 THOC7 TSLIG3A TSNAX TSR3 TUBE1 VBP1 VPS9D1 VTN WNT11 ZKSCAN1 ZNF267

Column: mmc3.pdf-175-CXCR4
Genes (51): ABCA4 ACKR1 ADRA1A BPHL CEPT1 CMTR2 COA6 DGKA ELAVL3 FAM222B FBXO11 FEM1C GLA GLIS3 GPX5 HIRA HSPA6 IL15RA ITPK1 KCNV1 KRTAP12-3 KRTAP5-11 L1TD1 LEFTY1 LEPR MAPK8IP3 MTX3 NIPAL3 NOP10 PAXX PDE1B PLP2 PRPF19 PTGR2 SCARB1 SCN1A SCP2 SH3BP5 SH3GLB2 SLC8A1 SMAD5 SMCO1 SOCS7 SPIN4 TBCEL TIA1 UGT2B7 USP22 USP38 USP39 UTP6

Column: mmc3.pdf-176-NDUFV2
Genes (51): ADSS1 AP2S1 APOOL CAMK1G CCAR2 CCNB2 CEBPB CEBPG COPE COPS2 CTSA ECM1 EFNB1 EP400 ERGIC1 FBXL8 FDPS FUT2 H3-3A HERPUD1 HUS1 INSRR ITIH2 KAT7 KIAA0232 LGMN MRPL24 NADSYN1 NANOGP8 NCK2 NDRG2 NKTR NOTUM OR2M5 OSBP2 PET100 PMP22 PRKRIP1 SERPINA5 SGCA SLX9 SNRNP70 SPATA2L TADA2B TAS2R7 TMEM53 TRIM68 TTK UMAD1 ZNF575 ZNF839

Column: mmc3.pdf-177-RTL8B
Genes (51): ARHGAP17 ARMH1 BAMBI BSCL2 BTF3 CACNB2 CASTOR2 CCDC170 CTNNBIP1 CYP51A1 DPP3 ESRRG FAM107A FAR1 G6PC3 GOLPH3 GPR132 ICAM5 IL2RA KCNE2 KIF5B KLHDC4 MAGEA2 MICOS10 MIEF2 MYC OR2H1 PHLDA2 PROSER1 PRSS50 PTGIS RNF10 RPLP1 RTP1 SARAF SGSM2 SLC35B4 SMC4 TBX1 TMED8 TMEM139 TRIL TRIM41 TRIM65 UAP1L1 UBR2 USP13 VAPB XKR7 ZCCHC24 ZNF443

Column: mmc3.pdf-178-GPR107
Genes (50): ACAD10 ANKRD1 ANKRD10 ARF1 ARRDC3 ASZ1 ATP5MJ ATP6V1F BMP4 CDHR4 CSF1R DAO DLX2 DSG2 ENOSF1 FBXL6 FBXO8 GRK1 HMGN2 HRH3 IPMK IQGAP3 KLHL29 LAMP2 LLPH LZTS2 MBLAC1 MKI67 MRPS22 NLRP9 NSFL1C OBSCN PFDN1 PHOX2A PNLIPRP3 RAD23B RASD1 RNF168 RPP25 RPS3 SLC25A43 SMIM19 SNX11 TAS2R19 TFEC TGFA TOP3B USE1 ZFX ZNF577

Column: mmc3.pdf-179-CLIC5
Genes (50): ABCC9 ANKRD13D APBA2 ARAP2 AUTS2 C15orf40 CCDC144A CCL24 CHM CIDEC CISD1 CNTN5 CPPED1 CSRNP2 CYC1 EBI3 GINS2 GON7 HAT1 HECA IDH3B IFI35 IFT80 IKBIP IVNS1ABP KCNJ8 LIME1 MRPL42 MTMR1 MUC6 PDILT PLA2G3 PRKCQ PSMD14 PWWP3B RPL8 SF3A2 SNX4 ST3GAL2 STK17B SYNE4 TANGO2 TMEM130 TMEM184A TMX3 TNFSF15 TRMU UCKL1 USP44 WDFY3

Column: mmc3.pdf-180-IARS2
Genes (51): ACBD4 ACP6 ARL14EP BAZ2B C1orf50 CLDN4 CLEC12A DHX8 EEA1 EPS15L1 ETV6 EXOC3L1 FYB1 GABRG3 GFY GPC3 ICA1 KDM5C KLC3 KLF11 LMTK2 MANBA MAP4K4 MATN2 MBTD1 MCRIP1 MYADML2 MYCL NCOR1 NFRKB NPIPA1 P3H4 PIK3R2 PLD4 POLR1C POLR3D SKIC2 SREBF2 STARD4 TASP1 TBC1D10A TMEM86B TMPRSS11E TRH TSPAN32 TTF1 USP47 VEGFC ZNF648 ZNF841 ZSWIM7

Column: mmc3.pdf-181-BOLA1
Genes (51): ABLIM1 ALDH3B2 AP1S2 BCHE BEGAIN BTBD18 CBARP CREM CSTF2T CTSG DCAF8 DVL3 FAM168A FAM174C FBXO36 FGD5 FRAS1 FSTL4 GABRA4 GCNT3 GPSM2 GTF2H2C IL16 IL4R JPH4 MAGT1 MPLKIP MYOF NUP214 PDIA2 PIM3 PITHD1 PLPP4 RBM18 RBM24 REEP5 SF3B1 SLC2A12 SOCS6 SPACA3 ST8SIA6 TAFA4 TCF12 TIMM17A TNF TRUB1 UVSSA VAX1 WDR70 ZBTB22 ZBTB24

Column: mmc3.pdf-182-CD300LG
Genes (51): ABCB7 ADM AGPAT5 ALOX5AP ANKRD13C AP1G2 ATF1 ATG16L2 BBS12 C6orf89 CA2 CCDC127 CCL23 CHRNA4 ENPEP EPSTI1 KBTBD6 KLHL10 LCP2 MARCHF6 MEF2D MOXD1 MRPL4 NEK2 NPAS4 OASL OR1J4 OSBPL3 PABPC1L PDXDC1 PGPEP1 PKN1 PLIN3 POLE4 PPARG RAMP3 RAVER1 RPS25 SELE SLC30A8 SLC38A4 SLC4A2 TCEAL8 TCTN2 TMEM107 TMEM87B UBE2J1 USP18 USP42 YBEY ZNF335

Column: mmc3.pdf-183-MAP7D1
Genes (51): ABI3BP ALPK1 ANKMY2 ARHGAP27 ARHGEF26 ARMC1 ATP4A ATP8A1 BOLA2B BPTF CCDC3 CHEK2 CIB1 DIAPH3 DMWD DRD1 DYNC1LI2 DYRK1B ECI1 ENPP1 GABPB2 GATAD2B HIVEP2 HS3ST1 KIF19 LAG3 LIMD1 MRPL52 NKX1-2 OR5D16 OXLD1 PEG10 PIGS PLXNB3 PPIP5K1 PTPRCAP RAP2C RDH14 REL RTL9 S100A11 SCAMP2 SCYL3 SLC10A7 SP4 SPMIP6 STMN1 TBX21 TGFBR1 ZNF256 ZNF85

Column: mmc3.pdf-184-SLC6A6
Genes (51): A4GNT AK3 AKAP19 AKAP8 AMBP BACE1 C1orf122 CACNA1F CCDC126 CCL4L2 CFAP54 DEFB131A DNAAF5 DSP EDNRB FABP3 FKBP9 GH1 GMIP HNF1A HNRNPA0 IRF9 LIMA1 LRRC75B MMUT NFYA NKIRAS2 NOLC1 OR11H7 OR4P4 OR8B8 ORMDL3 PI15 PLXNA3 PYROXD1 RAB3IP RPL11 SCOC SIAE SIPA1L3 SLC19A2 SLC35F6 STAT6 STK3 TKTL1 TLCD1 TMED3 TRIM33 WDR55 ZNF548 ZXDB

Column: mmc3.pdf-185-PPP1R3D
Genes (51): ARHGEF10 ARSL ATPAF1 BGLAP C10orf53 C12orf57 CAPN15 CCDC22 CD200R1 CHST11 EFCAB13 ELOVL2 ESS2 FGFR3 FUOM GOLPH3L GOLT1B GPM6B HMGXB3 ICAM1 IFITM3 ITFG2 IWS1 KIF27 MFSD6 MZT1 NAA50 NEU1 NOM1 NTN1 ORMDL2 PDE4C PGBD3 POLR2D PPP1R1A PTK2B QTRT1 RIPPLY2 RRP7A SLC44A1 SLC7A4 SMNDC1 SRP72 STAM2 STX7 TAB1 TMCC1 TNNI3K TRDMT1 USP5 ZNF177

Column: mmc3.pdf-186-DPH5
Genes (51): AADACL4 AP2A1 C15orf61 C1QTNF6 CEP95 CHMP7 CISH CTXN1 CUTA EDC3 FARP2 FBXL5 GEN1 GPR179 HKDC1 HOGA1 IFI27 IL11RA KANSL1L KCNN1 LRRC8D NBPF19 NPL NRN1L OCIAD2 OR5F1 PABPN1 PHLDB1 PIAS2 PPP1R7 PROB1 PSMG2 RAB6C RCAN1 SACS SEPHS1 SHC2 SLC25A25 SLX4IP SNN SNX29 SPATA31D1 SSX2 TDRD9 TENT4A TIMP4 UCK1 VARS2 ZDHHC17 ZFP30 ZNF490

Column: mmc3.pdf-187-DEFB126
Genes (51): APOL4 BDNF BRF1 C4orf46 CALB2 CCN4 CD320 CD84 CST4 DDA1 DHX9 EXOC1 EXOC8 FAM110B FAM76B GTF2H4 HNRNPA2B1 KCNQ2 KLHL26 KLHL36 LRPAP1 MIDN MIX23 MKX MYDGF OTUD4 PCARE PIM1 PNPLA2 POU5F1 QRICH1 RBL1 RHOBTB2 RTKN RWDD1 SIN3B SLA SLC39A5 SLC7A8 TAX1BP3 TINAGL1 TMEM214 TMEM74B TNPO1 TRAPPC2B TUT4 UFSP1 VAPA WDR20 ZCWPW2 ZNF705A

Column: mmc3.pdf-188-MSRA
Genes (51): ACSF3 AKNAD1 ALAS1 ARID2 ASPH ATP13A4 C22orf15 CASK CREB1 CTNNB1 CWC27 DNAJC8 ECSIT ERGIC3 FANCG FDXACB1 GPR33 GTF2F1 H2BC18 HCCS HEATR1 HSFX3 IGSF21 KDM4D KRT8 MAGEA8 MRPL49 MRPS17 MYO1B MYPOP NDFIP2 NSD2 OLFML1 PCNT PDZRN3 PPIL2 PPP2R5C RFC1 RNF115 RRP1B SAT1 SLC25A3 SLC51A SUPV3L1 TCF7L1 TMEM265 TPCN2 TRAPPC12 USP11 VMA21 ZNF644

Column: mmc3.pdf-189-SDAD1
Genes (51): ABHD16A ADAM8 ANGPTL8 AQP3 ARMCX5 ATP6AP1 C14orf119 C8orf82 CHRNB4 CMTM3 CUX2 DRAM1 GPR161 H3C15 HARS2 HSPA9 IFI30 IFNA8 ITGB4 ME2 MFSD8 MRPS6 MT1G MYBPHL NOL3 PEAK3 PGBD2 PHACTR4 PHLDA3 PLA2G15 PLXDC1 PSCA RILPL1 RNASEH1 RPP14 SET SLC17A4 SMARCA5 SMIM14 SNAI3 SPDL1 SUSD6 TGFBR3L TIE1 TMEM127 TMEM45B UCN URAD VWF ZFTRAF1 ZNF93

Column: mmc3.pdf-190-APLP1
Genes (50): ADAM15 ADH5 ATP10A AZIN1 BOP1 CA5B CCNE1 CHGA CHRD CLCN2 CLPTM1 CMA1 CTSD EPHA10 ERCC2 FAM110A FASLG FBRSL1 FOXE3 GSK3B HEXIM2 HSD11B1 KDM7A KRTAP9-1 LARP1B MELK MRPL40 MXD4 P2RY8 PGAM4 PHC2 PODXL2 PPP1R3C PYGB REXO5 RP2 S1PR1 SENP1 SERINC2 SLC22A4 SLC25A27 SLC31A1 SRR TBX15 TMEM101 TMEM132D TMEM174 UPF1 ZNF718 ZW10

Column: mmc3.pdf-191-OGFR
Genes (51): ADAMTS19 ARF4 ATG16L1 ATP13A1 C19orf81 C6 CALU CAV2 CCS CD86 CFAP58 CNBP COPS7B DGKK DRICH1 DUSP9 E2F3 EIF1AX FHIT GHITM GLYATL1 HK2 IRF4 ITSN1 KIF5A KRT86 MAGOHB MUC5AC NECAP1 NPDC1 NUP43 PDPN PPIL4 PTCH1 RPS6KA4 SAMM50 SAR1B SDF2L1 SEC14L2 SH3RF3 SUPT20H TLR5 TM9SF3 TMPRSS4 TSN TTC39A UBA6 UCHL1 WAC ZMYND8 ZSCAN25

Column: mmc3.pdf-192-GXYLT1
Genes (50): ADAMTS9 AHI1 ARC ASGR1 ATE1 C5orf24 CDCP1 CEMIP CLCN3 COL9A2 DPY30 DSE ENGASE FBXO3 FTMT GIMAP5 GNE HOXC5 KLB LIG4 LYPD5 MASP2 MOV10 MYO15B NFKB1 NOCT NSUN4 NUTM2G OR52E2 PRR23D2 QSOX2 R3HCC1L RAP1A RECK RNF138 ROCK1 RPS6KC1 SAR1A SRPX SSC5D TMPRSS13 TSC1 TTC21A WWC1 YIPF6 ZDHHC7 ZHX3 ZNF133 ZNF221 ZNF764

Column: mmc3.pdf-193-KLHDC8B
Genes (50): ADHFE1 ADIRF AKTIP ATP6V0A2 CACNA1H CCDC9 CCNC CEP152 CFHR2 COX6A2 CPT1A CREB3L1 CWF19L1 DRD2 DTD2 GDAP2 GIMAP4 GNRH1 GSK3A KLC2 KLHDC8A KRR1 LHFPL4 MDN1 MON2 MTMR14 MYLK4 NUP50 PDGFRB PHC3 PNLIP RBM15B SAMD9L SBDS SEC11C SGPP2 SLC16A5 SLC25A30 SLC35D1 SMC5 SYT14 TCEA1 TERF2IP TF TGIF1 TMEM200B TTC17 ZNF239 ZNF730 ZNF804A

Column: mmc3.pdf-194-DNAJC19
Genes (51): BTN1A1 CAVIN2 COA3 CST9 DAPK1 DDB1 DLGAP4 EEF1G FBXO42 FIZ1 FOXO4 GAK GANC GARIN3 HES1 HSH2D IFT172 LRRC41 LYL1 MAD2L1 MCM10 MEIOC MFF MRPL10 MSANTD4 NCAN NINJ2 NUB1 OR2W3 OR2Z1 PBX1 PFDN4 PNPLA4 POMGNT1 RASAL3 RFLNB SERPINB1 SERPINB6 SLC15A5 SLC22A15 SLC30A7 SNAPC2 TCTN3 TMEM131 TTC12 TULP4 VEGFB ZBED8 ZNF174 ZNF469 ZNF845

Column: mmc3.pdf-195-MAML1
Genes (51): AGT APOL2 ASCC1 BCL2A1 BTLA CCDC158 CD300A CEACAM21 CLCA1 CLN3 EFEMP1 EFL1 FANCD2 FDX1 FICD GMFG GPS1 HR JUP KCNAB1 L3MBTL4 LAMA2 LCE3A LENG8 LTB4R LTB4R2 LYSMD2 NGFR NT5C3A NUDT3 PGAP3 POP4 PPP1R3E PPP5C RASA2 SEC16A SMCR8 SMIM15 SNX33 SPRED2 STYX SYP TIPE2 TMEM125 UTP3 VPS13B ZNF3 ZNF470 ZNF605 ZNF622 ZNRF3

Column: mmc3.pdf-196-TCAF2
Genes (50): AHNAK ATG3 CDADC1 COPS3 CREB3L4 CSNK2A2 DEK DPAGT1 EXOSC7 FIBIN FLNA FNBP1L GJB3 HDAC9 HOMER3 HSPH1 KCNJ11 KLF10 KLHDC10 LRRC58 MRPS34 MS4A14 MT1A MTIF2 NEURL1B NPC1L1 NPEPPS OXNAD1 PDIA4 PDIA5 PDP1 PITX2 POFUT1 PPIE PSMD5 PTPRA PYY RAB11FIP4 RAB30 RBBP8 SETBP1 STAM STARD5 TIPE1 TMEM144 TUB VGLL2 VPS45 ZBTB20 ZBTB9

Column: mmc3.pdf-197-AGTPBP1
Genes (51): ACSS3 AGPS ASXL3 ATP8B4 C1QL1 C9orf152 C9orf57 CD109 CEACAM1 CEP57 COL1A1 DIPK1A DYRK3 EVI5 FAM107B FAM78B GAL3ST4 GALNT15 GLYATL2 GP9 HAUS1 HP1BP3 ICOSLG IGFALS JSRP1 KRTAP5-1 KRTAP9-4 LAPTM4A LRRC31 MMP24OS NELFA NME4 NPAP1 NUDT11 NXPH4 PAQR7 POM121C PPP1R18 PPP1R21 PRSS53 RGS19 RPL22 SAMD14 SSTR4 TGFB1 TPMT TRIM48 ULK2 XPC ZNF646 ZNF823

Column: mmc3.pdf-198-TSPAN7
Genes (51): AHCY ARL6IP1 ASIC5 ATP5F1C B4GALT4 BNIP3 CALHM2 CCDC25 CDYL2 CERS4 CHPF CNTN4 CRTAP CTC1 CYB5A CYP4F22 DTYMK EEF1AKMT2 EGFL6 FANCC GGT7 GLT8D2 GPR180 HDHD5 HPGDS IL38 LRRC69 LTA MYEF2 NIN NIPSNAP1 OR8H1 PHC1 PKHD1L1 PPP3CC PRDX2 PRXL2B PTGIR PTPRM PVR REEP1 RNF139 RNF150 RO60 SLC6A5 SOWAHA TMEM178A TOR4A TRPV1 ZNF480 ZNF559

Column: mmc3.pdf-199-UTP14C
Genes (51): ABCA8 ALG9 AMPD2 ARSG B3GNT2 BCL2L10 CHRNA5 CLYBL DDX19B DHRS3 DNAJC12 EPHA5 EPHB6 FBXO10 FGL1 GALC GALE GYG1 HMX3 HSD17B10 IER3IP1 IL36A KLK14 LYSET MAGEA3 MAPKAP1 MARVELD1 MPPE1 NCR3 NDUFA10 NMS OAT PLXDC2 PTCH2 RAB33B RABGAP1L RNASEH2C RNF11 SAMHD1 SETD2 TBC1D28 TCL1B THAP5 TIGAR TLN1 TMPPE TRMT10C TSR1 TTC14 TXNDC17 VDR

Column: mmc3.pdf-200-ALDH18A1
Genes (51): ACOT1 ADAM18 ANHX AQP1 ATP6V1G1 C17orf75 CASZ1 CPOX CSH2 DEPDC1B EIF2S3B EML6 ENTPD7 EPHB2 ESX1 FBLN2 FCRL6 GALR3 GATA3 GIMAP6 GRAP2 GZMA HAGH HOXD12 HS3ST3B1 KCNS1 KDM2B LSM14B MBD3L2 MRPL20 MYLK NDUFA8 OR7D4 OXER1 PCYOX1L PDHB PEBP4 PGRMC1 PVRIG RFPL2 RHOT1 SPATA21 TAS2R60 TMOD3 TOMM22 UBE2W UROS WDR12 WDR76 ZNF785 ZNF83

Column: mmc3.pdf-201-DDAH2
Genes (51): ADGRF3 APOA4 ATL2 ATP5MC1 C12orf60 C1QL2 C9orf40 CIMIP2A CLOCK CRCP CRH CRPPA CRTC2 CXorf49 DOCK9 DSG1 EPN2 EZHIP FAM209B FAM47A GARRE1 HCN1 KPLCE LRRK1 LXN LZTS3 NAPRT NDUFB7 PCYT2 PHF1 PIGQ POLR1D PRDM6 RABEP2 RAC2 RALB SFN SLC49A4 SPINK1 ST6GALNAC1 SUMF1 SUMO3 SUN2 TARDBP TFR2 TMEM196 UBTD1 ZCCHC12 ZFAND6 ZNF207 ZNF787

Column: mmc3.pdf-202-PLD2
Genes (51): ADPRM AOC3 APLF ARL15 ASB9 ATP6V1E1 BNIP2 CALR CD74 CDCA4 CGRRF1 CLK4 CLTRN CTF1 DDB2 EGR4 EIF2AK1 EIF2B4 HGH1 HPS4 IL18R1 KBTBD4 KCNK6 KHDRBS1 KLRG2 LRRC59 LSM8 MEX3C MIF MOGAT1 ODAM OR12D2 OR4F6 OR4K14 OR56A1 PCTP PRICKLE1 RENBP RGS21 RRM1 S100A12 SPSB1 TBC1D3C TESC TMEM134 UBE2Q1 UGGT1 USP7 VAMP3 XRCC4 ZNF562

Column: mmc3.pdf-203-MPHOSPH6
Genes (51): AMY1A ANXA13 AP3S1 BLNK C5orf34 CATSPERZ CCDC9B CD79A COMMD9 COXFA4 DCTN5 EIF2B1 EPYC FAM117A FCHO2 GALNT11 GAREM1 GNL3L INTS6 KBTBD2 KIAA0040 KRT26 KRTAP21-1 KSR1 LDHD MERTK MRM3 NBN OLFM2 P2RY11 P2RY6 PFDN5 POU6F1 PPP1R13B PPP2R5E PROX1 RALBP1 REX1BD SNAPIN SPG11 SRF TADA3 TAF1C TCEAL9 TMEM175 TNIP3 TP53BP1 USP32 WNT8B ZBTB48 ZNF599

Column: mmc3.pdf-204-ALG6
Genes (51): ARAP1 ARHGDIB BBC3 BRWD1 C19orf47 CASP10 COPS9 CRABP1 CTIF DBNDD1 DEPDC5 FCF1 GGTLC1 GNPTG GPR50 GSTT1 IL15 KLHL6 LHX5 LINGO2 LRRC52 MAOA MLST8 MROH9 NAXD OMA1 OSBPL11 OTOP2 PC PHLDA1 PIRT PROKR2 PSG5 PSMA3 RNF146 RPLP0 SCLY SDHAF3 SEC11A SEC14L1 SEM1 SNRK SPANXC SPDEF TAF15 TFPT TMEM154 TSHZ1 WDR45 WDR89 ZNF20

Column: mmc3.pdf-205-RPRD1B
Genes (50): AAMDC ADH1B AFDN AGAP3 ARHGEF18 ATP2C1 CALM3 CCDC198 CDIP1 CELSR1 CHRNB2 CRAT CTLA4 EIF4E3 EMCN ETV1 FAM240C FBXO41 FOXF1 FURIN HLA-DOA HYPK ITGB1 KIF22 KLHL1 MPG MSRB2 MYG1 NEDD4L PREPL PYROXD2 RABGEF1 RASSF4 RPS20 SDK2 SIRPA SLC25A20 SLC25A32 SLC25A44 SMARCA2 SOBP SRD5A3 STK32B TCF7L2 TEX28 TMEM138 TMEM260 TSPAN14 TXNDC5 VWA8

Column: mmc3.pdf-206-FBXO34
Genes (51): ANKRD20A1 ARHGEF7 C10orf95 CABP5 CAPN10 COLGALT1 COPRS DNAH6 DYNC2LI1 GIPC2 GOLM2 H2AC1 HAUS5 HNRNPUL2 IGF2 KITLG LRRC61 NANOGNB NELL2 NEUROG3 NHLRC3 OR7C2 PDLIM1 PGP PRRC2A RAB20 RAB3IL1 RARB RBBP7 RBM8A REPIN1 RPS19BP1 RPS2 SCARF1 SCGB1D2 SGTB SLC7A9 SRPRA SYT17 TAOK2 TMCO6 TMEM181 TMEM64 UBL7 USP48 WHAMM XDH ZCCHC3 ZFP41 ZNF564 ZNF737

Column: mmc3.pdf-207-MTSS2
Genes (51): ADAMTS7 ADGRE2 ALDH5A1 ATR B3GNT7 CAB39 CCL28 CCNY CD5 CFAP44 DHFR DKC1 ETV4 GATAD2A H2BC21 HACE1 HTR2B IQGAP1 ITGAV KCNH3 KIAA0319 LSP1 MAPK8 MCUR1 MPV17L NCF2 NDUFA7 PAMR1 PHF2 PLCG2 PPIB PPM1E PROSER3 PSMD11 RAD51 RASSF6 RFT1 RFX7 RPL6 RPP30 RPS6KB1 RUMY2 SMIM17 SP3 SRXN1 SYNE1 TPSG1 TXNL1 WARS2 XG ZNF316

Column: mmc3.pdf-208-CRY2
Genes (51): ABCD1 ACYP2 AMER2 AMER3 BHLHA9 C16orf46 CACNG6 CAP2 CAPS2 CD36 CDC45 CGB2 DGAT1 EEF2K EPM2A GDF1 GFRA1 GMPPA GPR137 GUK1 HHEX HYAL2 ITIH3 ITM2C MRPL37 NRARP OR5D14 ORC3 PABPC3 PAIP1 PAK6 PARP11 PCNX3 PGM3 PHLDB2 PRRT3 PRSS58 PTPN6 RAB18 RAB7B RAD51C SLC6A8 SNRPG TACR2 TCF25 TMEM106C TMEM63B TNFAIP6 TRPM2 VTI1B ZNF600

Column: mmc3.pdf-209-MTRNR2L6
Genes (51): AFG2B ARIH2 ARL2BP CAMK2N1 CDH16 COLGALT2 CYSRT1 DMRTC1B FGF21 FHDC1 FSCN1 FXYD2 GART GRP GSTT2 IGSF8 IKZF2 IRS2 KCNJ15 KCNQ3 KIF11 KMT2D KYAT1 LCN10 LONRF2 MNX1 MTA2 MTLN NLK OR13J1 OSTM1 PEX11A PEX11B PIH1D1 PTGR1 PVALEF PXT1 RAB37 RAB9B RANBP1 SENP5 SLC18B1 SLC22A3 SLC45A2 SP100 TMPRSS2 TSHZ3 TSSK3 UFC1 VPS18 ZMYM5

Column: mmc3.pdf-210-SLC14A1
Genes (51): ANTKMT ATF7IP C5orf15 CARD19 CDC42EP5 CFAP119 CRYBA1 CTSF EGF EME2 ETFRF1 EYA1 GALNT17 GOLGA7B GPR141 H3C2 H4C13 HSD17B13 KLHL15 LENG9 LYPD3 MED18 METTL4 MTCL1 MYO7A NBPF11 NR1I2 PAICS PDLIM4 PNPLA8 PPP1CB PPP2R5A PPP3CA PRODH PTH PUM3 RGMB RHOT2 SDR39U1 SETD4 SLC16A3 SLC2A2 SPRR2A STK11IP TANGO6 TLE3 TRIM47 TTYH2 TYRO3 ZNF205 ZNF525

Column: mmc3.pdf-211-DGCR6L
Genes (51): AAMP ACVRL1 AKNA ANO8 ARSF CCDC125 CHTF8 EEF1AKMT4 ERG FCHSD2 FHOD1 GOLM1 GPC6 GTPBP10 HBZ HLA-DQB2 INIP KCNC4 KIF21A MAP3K10 MICALL2 MMP2 MUS81 MXRA8 OGT OR2G6 OR51F2 OVCA2 PRKAR2B RASSF5 RPS27A RPS6KA3 SCTR SEMA7A SERPINB4 SERPINB8 SLC38A5 SLC5A9 SMG9 SPRR2E SRRD STAC SYVN1 TACC1 TM2D3 TRAK1 TRIM27 TSLP ZBED6 ZNF394 ZNF502

Column: mmc3.pdf-212-UPF3A
Genes (51): AGER BCAT1 BIRC2 BPIFC CCDC183 CLEC17A CNN2 CSF3R CST6 DIPK1C DNAJA2 ECHDC3 GRM1 HCRTR2 HMBS HOXD10 ING1 IZUMO2 KRT81 LGALS3 MTSS1 NCALD NFS1 NIT1 OR4C46 P2RY13 PAQR4 POFUT2 PRDX4 PTK7 RAB13 RAET1G RARG RBM41 REV1 RIMS2 RNH1 SAT2 SMYD1 STRIP1 TEKTIP1 TFCP2 TIMCC TOX2 TRAPPC6A TTLL4 UBXN11 UTP15 VCP WDR75 YBX3
